Gene lists read by software from the paper's tables and supplementary files (Rummagene). Names were converted to human gene symbols, whatever the organism studied; row order is not kept.

Genes (73): BTBD9, NTNG1, TEX47, FBXO48, MMP2, LCTL, FEM1B, ANP32A, PROKR1, RAB11A, TMEM217, SMAD6, SNAPC5, PNO1, PPP3R1, CDK14, SRI, RNF8, CLDN12, DIS3L, GTPBP10, RBL2, ETAA1, CMTR1, UNCX, PBX3, GLO1, AAGAB, TOX3, LMX1B, STEAP4, NFYA, TBC1D22B, C1D, MEGF11, CFAP69, IRX6, MEIS1, DMAC1, PIAS1, SKOR1, ZFAND3, APLF, SPRED2, CNEP1R1, IQCH, AKTIP, CALML4, ITGA11, NKD1, CYLD, ACTR2, OARD1, CEP68, C15orf61, DNAAF10, TPD52L3, MDGA1, CHD9, RAB1A, PTPRD, PAQR5, IRX5, SALL1, CCDC167, SPESP1, MAP2K5, PRMT6, ZWILCH, UBAP1L, PDCD7, MVB12B, SMAD3
Column: media-2.xlsx-Sheet1-ensg; media-2.xlsx-Sheet1-symbol; media-2.xlsx-Sheet1-HUGO
Caption: genes for RLS with posterior probabilities of 0.69, 0.13, 0.06, 0.06, and 0.02, respectively (**Supplementary Table 6**)

Genes (6): PTPRD, GLO1, MEIS1, MAP2K5, BTBD9, TOX3
Column: media-1.xlsx-Sheet1-Gene
Caption: and one was novel (Table 1). Annotation of the significant variants is provided in **Supplementary Table 2**

Paper: PMC10760278
